Source: Rummagene, which extracts columns of genes from supplementary tables. Genes are given as human symbols even where the study used another organism, and not in the table's order.

Genes (11): SLCO1A2, SLCO1B1, SLCO1B3, SLCO1C1, SLCO2A1, SLCO2B1, SLCO3A1, SLCO4A1, SLCO4C1, SLCO5A1, SLCO6A1
Column: v1.xml-Table_1-New_gene_symbol; v1.xml-Table_1-New_protein_name

Paper: PMC3602805
